Paper: PMC12643874
Source: Rummagene, which extracts columns of genes from supplementary tables. Genes are given as human symbols even where the study used another organism, and not in the table's order.

Column: JCTH-13-0949-s004.docx-0-Gene
Genes (6): ACLY, DDRGK1, FASN, SCD, SREBF1, UFL1
